Paper: PMC5520210
Source: Rummagene, which extracts columns of genes from supplementary tables. Genes are given as human symbols even where the study used another organism, and not in the table's order.

Column: bjc2017148x8.docx-0-HUGO_symbol
Caption: Click here for additional data file
Genes (62): AKT1 MAF PBRM1 TRIM33 IGF1R LIFR NUP98 MTR REL BCL3 NUP214 GATA1 FGFR2 RECQL4 ACVR2A PER1 MTOR AKAP9 BRD3 TSHR CRTC1 MN1 NSD1 NFKB2 ITGA9 CARD11 PTPRT RNF213 ALK THBS1 ATM BCL2L2-PABPN1 MYCN BIVM-ERCC5 MLLT10 TAF1L KMT2A PAX3 ATRX ABL2 ESR1 MYH11 KIT DCC EPHA7 CTNNA1 TRIP11 FGFR3 GATA2 PAX7 UBR5 TET2 ROS1 KMT2C PDGFRA SF3B1 NUMA1 TFE3 MAGI1 RAF1 DST CDH20

Column: bjc2017148x10.docx-0-HUGO_symbol
Caption: Click here for additional data file
Genes (29): ASXL1 JAK3 KDM5C CCND1 STK11 MSH6 EZH2 TSHR SMARCA4 MET AKT1 KRAS FGFR3 ERBB2 EGFR FGFR2 KMT2C RUNX1 TET2 ATM ARID2 CREBBP SF3B1 PTCH1 PIK3CA APC TP53 PDGFRA MPL

Column: bjc2017148x9.docx-0-Gene_symbol
Caption: Click here for additional data file
Genes (11): APC SMAD4 UBR5 TP53 PIK3CA KRAS CSMD3 TRRAP MTOR SMAD2 EP300

Column: bjc2017148x11.docx-0-Gene_Symbol
Caption: Click here for additional data file
Genes (20): APC ACVR2A SMAD4 FBXW7 TCF7L2 SYNE1 AKAP9 PDGFRA KRAS ARID1A TAF1L ATM TRRAP LRP1B CREBBP EP300 TP53 ABL2 PIK3CA FGFR3

Column: bjc2017148x15.docx-0-Genes
Caption: Click here for additional data file
Genes (11): ABL1 EGFR PTPRT IRS2 MYC MYCN MAF MET TOP1 ERBB2 PLCG1
